Paper: PMC11015576
Gene lists read by software from the paper's tables and supplementary files (Rummagene). Names were converted to human gene symbols, whatever the organism studied; row order is not kept.

Column: 12916_2024_3375_MOESM4_ESM.xlsx-Sheet1-Additional_file_4_Table3_List_of_genes_differently_expressed_in_radioresistence_cell_line_IR-SW480_compared_with_SW480_logFC_1_adj_P_Val_0_05
Genes (284): MT3 CLEC4F MICOS10-NBL1 C1orf115 SLC26A9 SULT2B1 DGKI VWF GZMA CCER2 TEX52 KRT31 SDC2 AURKC FOXP3 PRDM13 PROK1 SYT15 USP17L15 GATA1 KLK5 CATSPER4 CTAGE6 WFDC6 CLDN34 KIAA2012 IGFBP1 PTH1R HSPB2 GATD3 ZNF716 CORT TPSG1 IGSF23 FCRL6 TFPI2 TP53TG3E CXCR5 SPRR1B DYNLT2 CYP3A7 PDCD1LG2 FAM120C NDNF IYD SLC6A1 FILIP1L GABRR2 TEX11 LINGO3 KRT32 RNF152 ZNF208 TYRP1 ASB12 CES4A MT1F ARSI DPM2 CHRNA6 HTR3C SLIT1 ACTL8 TMPRSS5 CYP4F22 WBP1 CNGA4 FASLG UGT2B7 FAM186A KCNJ5 ALPG KRTAP5-9 ACOX2 PRSS57 CFAP97D1 XKR5 CIMIP2B SPDYE2B CNN3 LRIG3 ANP32D GUK1 PLEKHG7 USP26 OTOGL PREX2 NANOGP8 SYT14 NLRP4 KCNN2 OPRK1 KLHL3 CTSG SLC24A3 LYPD5 CTHRC1 DMRTC1 DAW1 KRT13 PPP2R2B HOXD10 UNC5C ZNF479 SGCE SFRP4 UNC5D ABCC12 MYOG ALDH1A1 ABO CXCL6 CHRND ZNF678 WIPF3 OTOF SELENON H2AC19 PGAM2 ADAM28 KRT37 GRIP1 PURG FAAP20 KRT35 IL24 C7orf57 SLC28A2 KRT16 DISP2 SLC4A4 DAPK1 WDR86 SLC6A12 H3C14 THBD UBE2U PCDHGB1 DRD1 TGFB2 CPNE6 ZNF185 ANKRD62 MAMDC2 TMEM225B GNAT2 LY6G6C GRHL2 PRSS41 EBP LZTS1 NLRP6 TSPAN1 PRELP GPR34 URGCP-MRPS24 GDF7 WFDC9 UGT1A5 MAF CAVIN2 TEX13C GLRA1 TEX13A PLSCR4 SLC18A2 CALHM3 HAAO F7 ABCA12 COL4A4 UPK2 MAGED2 NME1-NME2 C11orf42 SLC2A8 ZNF264 SNRPN KRTAP3-2 SLC30A2 MEIOSIN PRTG CCDC194 FER1L5 ADGRL2 ADGRB1 AMHR2 SPATA31A1 TRIM6-TRIM34 SASH3 ETNPPL GPR143 CRB2 OTOG CCDC74A CREG2 SFXN2 TSPO PRB2 ZNF880 MIOX FAT4 PNLDC1 HAUS7 GPX5 LYG2 SOX5 PI15 ARHGDIB FIGN SCN9A GIPC2 CD72 PAX4 CDH2 EDN2 BHMT2 GJB7 CHI3L2 SOSTDC1 CXCL17 PRSS35 LDLRAD4 LSP1 GJA1 CACNG6 MPDZ FRMPD4 H3C11 COL26A1 SUSD5 CPSF4L AUTS2 CRYAB RP1 RTL8C GALNT3 DDC RPS10-NUDT3 ENTHD1 RTL8A LSM7 ZNF528 SGSM3 HHLA2 ZNF585B IGFL4 SLC7A10 UGT1A3 EYA2 SEMA6A GPR32 BASP1 CFAP144 ZNF347 SSTR5 NPTX1 PID1 SMIM2 ZDHHC19 MYO1H SYTL1 SLC6A14 AGMO UTS2 MUC17 H2AC21 HAVCR1 OR2D3 GDPGP1 CXorf49B F2RL3 ABCC11 IL12B SCN11A SLC12A3 SPIB UNC5A SOAT2 COL4A5 THSD7A MAB21L4 KRTAP4-1 AR

Column: 12916_2024_3375_MOESM8_ESM.xlsx-Sheet1-Additional_file_8_Table5_List_of_genes_differently_expressed_in_IR-SW480-shPREX2_compared_with_IR-SW480-Scramble_logFC_1_adj_P_Val_0_05
Genes (1174): PLCL2 SAP30L ARAP2 RNF32 CACNA1B ZNF121 TMEM18 PLEK MCTP1 MT1A C7orf57 MZF1 SAA1 PLEKHG6 C2CD4C RBPMS2 TMPRSS2 ZNF486 GPR161 OR52D1 MTUS2 ATP1B1 CTHRC1 PRR35 LDLRAD4 B4GALNT1 DDB2 PLD6 PCDHB12 FAM228B ANKDD1B PCDHB13 RP1 SH2D2A EPHA1 SPON1 DDN SDCBP2 NBPF1 PHOSPHO1 ITGAX MATN2 TBC1D30 PLCXD1 PROCR GBX1 OTUB2 SASH1 PPME1 CATSPERZ CNTN1 HPCAL4 ZBTB38 RBM43 STARD8 SOX2 PRICKLE1 TMEM220 IBA57 PTPN21 NIPAL4 GCNT2 PIM2 SH3TC2 CLEC2D PMF1-BGLAP LYPD6B NIBAN1 FAM20C OR51B5 FSBP ENPP3 CADM1 PHLDB1 ETNPPL FGD1 HPRT1 CT45A3 ADAMTS15 CDHR3 SCN11A INHBB HECW2 C1orf21 KRT23 SLFN11 MYLK4 ACSL1 LASP1NB FAR2 CRY1 RAB34 CEMIP PHLDA1 SNCG CFAP52 USP9X TNNT2 RNF43 KIF26B DDX10 P2RX2 NKX3-2 DOCK4 GALNT18 APOE IL36R HEXIM2 ANKRD9 ABCB7 USH2A ENPEP TIMM8A SLC25A48 NT5C2 PIGA CDH1 SPTLC3 PLXNB3 MEPCE NLRC5 KDM5C IRAK1 PRR19 ST6GALNAC3 RUFY1 HOXB8 FRMD7 ZBTB7C THEMIS2 C17orf58 IER5L ADAM23 CIITA TIMP4 PDK3 C5 SLC45A4 ALOXE3 KLF2 WNT6 IL6ST SERTAD4 KRT38 CEBPB ATP2C2 NHS ZC4H2 SPATA33 TRPV1 TRIM34 PER3 CST1 NTRK2 ZMAT1 BTN3A3 FTSJ1 KLRG2 MUC13 CXCL5 STK33 GDF7 FCHSD1 TCF23 SRSF10 LIPG PRKD1 MAL2 CIDEC C1QTNF3 ZDHHC22 CLEC11A SCUBE3 PLCB1 SCARB1 PLOD2 MYC B3GNT7 LAG3 IL1RAPL1 ANXA1 COL4A4 SHROOM2 ST3GAL4 LRRC10B LEPR CDK5R1 FCRL6 COL6A3 CLSTN2 FOS TTYH2 NECTIN3 C8orf58 CISH ASB4 COL17A1 H2AZ2 CAP2 FLRT3 KRCC1 CFAP69 E2F2 PSG5 KISS1 RNPC3 KEAP1 MT2A TREM2 MARCKS GREB1 TENM1 CYP3A7 NAV3 ADGRE2 ERMAP PRPS1 RBM11 EIF1AX KCTD15 DDX60 CLIP2 DENND2D CYP26B1 NCOR2 BMP5 HKDC1 ABCB4 ENPP6 RND3 PLA2G5 UBE2QL1 FABP5 IKBKG ZNF367 PRICKLE4 RASGRF1 RNF227 FRMD4B PRDX4 ASB9 STEAP1 KCNK6 KATNIP TLE5 HOXB2 TM4SF1 CYP1B1 SERPINB5 SLC48A1 SEMA6A LPL INPP4B VASH1 MAP6 ALDH1A3 ABCA12 DISP2 CD24 ARHGDIB PRR15 ENDOU GALNT10 CA12 ABCC2 ONECUT1 MFNG DIRAS2 DCAF8L1 EGR1 CD70 KLRC2 ATP6V1C2 MGAT3 SV2C LAPTM5 SIGLEC6 ATP8B1 PLXNA4 ANO1 PTPRN2 LIPA CCNQ WNT10A TOMM34 ANK1 ZP1 SNAI1 TK2 PRIMA1 CREB5 SLC38A2 PDE3B PSG1 ITIH5 USP17L22 FAM43A ATP6V0D2 DNM3 SPRYD3 SPTSSB TMEM63C KIF5C SPRY4 KCNA2 MRGPRE RIPOR2 KRT15 JADE3 WDR3 ORM2 FRY DUS4L-BCAP29 C1R TCEAL4 PTRH1 VNN1 ZAP70 MID1 TMEM265 MDGA1 HBE1 PRICKLE3 ZNF177 AJUBA ETV3L MPP1 PTGES EFNB2 MOSPD2 CD300A SLC35A2 DACT2 BRPF3 DAPP1 ROBO4 LETM1 COL21A1 PREX1 MAOA GZMB SCNN1A HSD17B10 OR51B2 ABCA13 TTC39A TRABD2A IL10RA SDK1 GAL HOXD10 IL17RB TNFSF15 RSRP1 DELE1 ARHGAP28 REP15 GABRR2 KRT75 MOGAT3 PTPN7 MYH7B RIPK3 CLIP4 SATB1 LYPD5 MUC21 C2orf78 KCNB1 CASK C3 FABP3 DRAXIN EPSTI1 PI15 ZNF391 CALB1 SLC16A6 ZNF219 FERMT3 UNC5B C6orf141 EDNRB AZGP1 GIMAP4 CST7 CEMIP2 SH2D5 PRRG1 CGGBP1 TPM2 CACNA2D4 ZSCAN5B EPS8L1 ECM1 IGFBP5 MSX1 ABCB5 ERO1A PDP1 ITM2B OR1L8 ZNF280A PDGFA BEAN1 PRDM1 CACNB4 ADAMTS13 E2F1 COL4A3 SYNGR1 KRT71 NR2C2 GTF2IRD2B PLIN2 IL2RB P2RX5 ISLR APOLD1 CSF2 CCDC146 ZDHHC14 DNAH1 FAM229A COL19A1 ALG3 SLC25A22 RAC2 CYP2C9 POU6F1 ARHGEF17 ZNF565 SORD RIPK4 TRPV2 MEGF10 ZNF280C PLXNC1 ALPP PIP5K1B CDKL2 SREK1 ZNF429 EBF4 HDAC9 WDR45 IRF5 GGT7 CSF1R CGN FBN1 NOS3 BICDL2 NDNF TMEM184A ZNF585A SEMA6B CNGB1 MTM1 CCL20 AVIL BCO2 RAG1 SLC14A1 ITGA10 EIF2S3 TM4SF19 ZNF502 ST6GALNAC1 PCF11 TNFAIP2 CRHR1 PSD4 FGF19 LRRC8C MVB12B ST8SIA6 RADIL RIBC2 TSHZ1 PHF19 CYP3A5 SLC24A4 MYLIP LOXL4 APOOL RAPGEF4 EOMES TMEM44 HID1 DPYSL3 ENPP1 CPVL SPAG7 POPDC1 CPE GNAI1 KCNJ10 BRD8 IL21R PAX2 DLX3 MAP7D2 OLR1 CSAD CFAP44 IGFBP7 ELF3 DKK3 CAMK4 IL2RA LIPH GIT1 SLC9A7 SLC10A6 BTNL9 PLSCR4 ELF4 ZBTB20 NFIB TRIM31 CCDC144A EREG AOAH PTH1R TRAM2 PRKAR2B ARRDC4 PBX1 BEX4 VIL1 DNASE1 KITLG JPH2 HMGCS2 TH NPR2 IL32 KLK3 ERAS DCT PKIG TSPAN1 UNC5D ZBED6 TMEM141 SLC15A1 NKRF CAV1 SLC52A1 CCND2 IL4I1 PCDHA10 IQGAP2 EVX2 CYP27C1 TREML2 MEGF6 PRRT2 ARMCX3 IL36B CFAP100 TNXB STK26 WNT8B ROR1 THSD7A SPATC1L IGFBP1 IL7 GOLGA7B ESAM SLC7A6 CXCR3 FGF18 ZCCHC8 SP110 KCNN1 PSG2 SULT1C2 SLC25A25 GLI3 WFDC9 COL13A1 SYT7 ALDH1B1 HSD3B1 APOO EPB41L4A MGST1 CYP4F11 TLX1 BEX5 KCNQ2 KLHDC7A CAB39L PSG6 GALNT3 PLCH1 SMAD7 TSPAN11 EFNB1 PKHD1 ANKRD18B MORF4L2 GET1 FGF3 KCNMA1 PYCR3 QRICH2 RLIM SLC47A2 LCA5L CRIM1 PLCB2 KLHL5 WTIP ZNF610 FOLR2 FAH MOSPD1 GRAMD2B KRT13 SOX5 ENTREP2 MICAL2 MISO1 ARMCX5 NPAS3 NAA15 RHOV CMPK2 OCRL EPC2 PDGFC HOXC4 RAB9A FXYD3 RTN1 SIK1 RARB CEP128 CT45A9 C3orf70 NAT2 BTG4 PGK1 EFHB ARHGAP8 WFIKKN1 NBEA KRT81 ALOX12B PURG UBE2J1 CDH3 ABCA3 GRB10 HRNR PCBP3 MAP2K6 SLC6A20 RASAL1 PLGLB2 GRIP2 NR5A2 STMND1 JUN ACTA2 NANOS1 CXCL8 S100A14 IL7R SLC25A43 LTBP1 ZNF681 AGBL4 AR ATP8B4 COX7B MAGEB17 SEMA3C CCDC92B ZNF185 B3GLCT TC2N SULT2B1 LDHD EPC1 CSF1 ALCAM CEACAM5 PRSS35 ATP8A2 EDN3 PTPN14 KRT86 MOCS1 SAMD4A KCNIP3 ADAMTS8 SHROOM4 MYO1E CTSO WIPF1 CD40 RASGEF1C TCEAL3 ZNF485 TBC1D10C MBNL3 FRK AMER1 SALL4 NAA20 DOCK11 TRMT9B HMX3 TMC4 P2RX4 VAT1L SHE AREG FIBIN CD163 ARHGAP9 TIMP3 FNDC9 SOX30 CARF SLC15A3 ADRA1B IL24 ZNF114 DIAPH2 NEURL3 ARL6IP6 TXK NOTUM RAP1GAP CBLB CDC7 C1QTNF1 REC8 FAM133A KRABD2 PJA1 INHBC CDH13 FSTL5 CNPY1 NAIP AP1M2 CAPN8 ADORA2B RAB3D CCDC116 AGFG2 NPIPA1 NKAP GPRC5A TLE2 CASP10 AGAP5 MATN3 CDK15 DCDC2 OAS1 RGS5 FHOD3 ABCB1 MBTPS2 IRAG1 B4GALT5 ZBED2 FTH1 TNFRSF13C ZNF496 TCHH CGB1 GPR160 BAIAP2L2 AMOT AQP3 DNASE1L1 CRYBG2 CCNJL CSGALNACT1 LCP1 STON2 DIDO1 HEPHL1 TP73 ZPLD1 B3GALT5 CCL22 PRSS33 GPR137C FLNA BRICD5 CACNG6 LONRF1 ZNF678 NOLC1 PPP1R3F CARS2 CHI3L1 ITGB5 MEFV IFT57 EBF1 TDRD6 PTK6 KLHL38 ACSF2 SLC16A2 DCAF4L1 CST4 FAM50A OVOL1 STK32A CXCR4 TIGD3 EN2 DCHS2 DUSP1 PDGFB DCLK2 PDZRN3 CH25H TMEM80 DHRS2 BMP8A CHST14 ACTL8 LRRC3 GBP1 KIF21B TFDP3 LAMP2 TLR6 TMEM164 C9orf72 SERTM2 SKIDA1 C1orf210 CD22 TRPC3 NUTM2B PHETA1 CCDC110 EEF1AKMT4 CNTN5 PDE10A KCND3 IGF1R DCD HTRA1 XPNPEP2 SLC39A10 ITGB8 OR51B4 C2orf69 DYSF MT1E FILIP1 NGFR ZNF713 AIFM1 TFB2M UCP3 ADGRE1 PPARG TPSG1 FCRL3 RYR2 ZFYVE16 MMP2 ZNF831 SLC38A5 CNTNAP3 VWF RENBP PLS3 CCL11 KYNU PORCN NOSTRIN CD163L1 ATG4A NPIPA9 PAEP WDR37 NXPH1 GRIP1 NXF1 CAPN6 NXPH3 ACVRL1 UST GRM8 AURKC FOXN3 SSH1 CREG2 BFSP1 KCNK13 SLC4A3 TRIM7 JADE2 PAN2 TLX2 COX20 UGT1A5 LRRC15 FAM13B OR51M1 RHBDL3 ARSG CBX5 ABCC12 BMP6 RPS6KA6 CXCL1 SHC3 SPA17 MTMR8 ACSL5 CD68 SYT1 RERE SHISA2 EIF4E3 FBLN1 RRP1B CDC50B C1orf226 ST8SIA1 MAPK4 ZNF22 CDKN2C NCAM1 CHST8 GNLY ASMTL ANGPTL4 ARHGAP22 SORBS2 ACKR3 PRRG3 MAT1A C11orf86 MYOM1 UPRT MYCN SLPI DOCK8 SLC8A3 NSD1 NRP2 CCN2 NEK6 RABEPK PNPLA4 TXNRD1 TIAM1 CCR1 ZNF493 SNED1 DCLK1 KL HK2 RFTN2 GGT1 GK HCCS ITGB6 LCP2 NREP MYORG NUDT7 HTRA3 RFX8 MAFB SAMD9L PRDM16 C22orf23 DACT3 RPUSD4 FREM2 SLC22A17 SLC5A3 GAS6 IRF6 ALPI CYSRT1 BNIP5 VWA3A PLGLB1 GRIN2B CHRNA7 PPP1R14D MLPH KCNJ1 ARHGAP30 AMOTL2 ST3GAL6 HEXIM1 G0S2 BIRC7 NOS2 TMEM47 S100A3 EHF NAA10 STX1B MAGED2 HDAC11 SNX20 PSPN GLP1R SLCO1B3 ACAP1 GARIN1B DLX6 CD300C TNFRSF10D CREB3L1 EPAS1 ADCY7 GULP1 ZNF704 GPCPD1 SLC40A1 FAAH2 GPR173 TMSB4X LGALS9 CORO1A VILL MRAS NHLRC3 ATP1A3 STRC ARHGAP11B BTD KCNQ4 PLA2R1 EXD3 INSC RTKN2 FXYD6 FOXN1 DKC1 DENND1C TLCD4 PMAIP1 OASL SYTL2 COL2A1 IL34 AFAP1 TRIM9 POGLUT1 ALLC ACSL4 LTBP2 FOXQ1 LAS1L HAUS7 ZNF143 ENAH MUC20 TMEM37 VWA2 NOS1AP RCAN1 RIMKLA ACOT11 SOD2 NPTXR PTAFR VSIG10 SPATA18 CPLX2 EMILIN1 LHFPL7 NTM PARVA HEG1 HES1 DBH NEURL1B STC1 C6orf15 SLC6A12 NUCKS1 ZNF850 PMFBP1 LAD1 ZC3H12A USP26 APOBR PRDM6 CXorf38 DDX60L KRT5 ELMOD1 PIK3AP1 TTLL7 TAS2R4 CLEC1A C21orf58 PLEKHD1 MICALL1 PRSS56 FIBCD1 SPANXB1 CCND1 NKD1 ZEB1 FLNC GAS1 BACE2 LPCAT1 POLR3G TRIM16 HMCN1 MAP7D3 PARM1 TG RTL5 ZBTB1 ZNF469 CLDN7 EVA1C SLC6A8 MAMDC2 COL9A3 TRIM41 CBX7 COL5A3 FLT1 ABLIM3 CARD8 YBX2 VEPH1 DTX4 ZCCHC24 KCNH2 HEXD PDK4 SPATA31E1 HMOX1 ARL2BP NLRP1 PLAU PDZD4 PRDM5 FASLG COCH HPDL G6PD ACOX2 ZNF521 SLC36A4 SLC8A1 CRYBG1 SLC6A14 MSN ZNF556 SLCO3A1 C3orf62 PADI1
